Paper: PMC11233639
Source: Rummagene, which extracts columns of genes from supplementary tables. Genes are given as human symbols even where the study used another organism, and not in the table's order.

Column: 41467_2024_50242_MOESM4_ESM.xlsx-Fig_5f-p21
Genes (5): IL6, CXCL8, IL1B, CXCL2, IL1A

Column: 41467_2024_50242_MOESM4_ESM.xlsx-Fig_S1c-Unnamed_0
Genes (5): CXCL2, IL1A, TCEAL1, IL1B, CXCL8

Column: 41467_2024_50242_MOESM4_ESM.xlsx-Fig_S6d-Unnamed_0
Genes (5): IL1B, CXCL2, TCEAL1, IL6, CXCL8
